Paper: PMC11067809
Gene lists read by software from the paper's tables and supplementary files (Rummagene). Names were converted to human gene symbols, whatever the organism studied; row order is not kept.

Column: oyad337_suppl_supplementary_figures_and_tables.docx-1-GENES_AND_SIGNATURES
Genes (79): ABCA8 ABCF1 ACTR3B ACVR1B ACVR1C ACVRL1 ADAM12 ADCY9 ADD1 ADM AGR2 AGT AGTR1 AKT3 ALDH1A1 ALDOA ANGPT1 ANLN ANXA9 APH1B APOD APOE AR AREG ARID1A ARNT2 ASPM ASPN ATAD2 ATM ATP10B AURKA AURKB AXIN1 AXIN2 B3GNT3 BAD BAG1 BAIAP2L1 BAIAP3 BAMBI BAX BBC3 BBOX1 BCAS1 BCL11A BCL2 BCL2A1 BCL2L1 BCL6B BDNF BIRC5 BLM BLVRA BMP2 BMP4 BMP5 BMP6 BMP7 BMP8A BMPR1A BMPR1B BMPR2 BNC2 BNIP3 BORCS7 BRCA1 BRCA2 BTG2 CA12 CACNA1D CACNA1H CACNA2D1 CACNA2D3 CACNG1 CACNG4 CACNG6 CALML5 CAMK2B

Column: oyad337_suppl_supplementary_figures_and_tables.docx-1-GENES_AND_SIGNATURES_1
Genes (80): CAV1 CBLC CCL2 CCL21 CCL3L1 CCL4 CCL5 CCL7 CCL8 CCNA1 CCNA2 CCNB1 CCND1 CCND2 CCNE1 CCNE2 CCR1 CCR2 CCR5 CD163 CD19 CD1E CD24 CD27 CD274 CD276 CD34 CD36 CD44 CD68 CD84 CD8A CD8B CDC14A CDC14B CDC20 CDC25A CDC25B CDC25C CDC6 CDC7 CDCA5 CDCA7L CDCA8 CDH1 CDH2 CDH3 CDH5 CDK1 CDK4 CDK6 CDKN1A CDKN1B CDKN1C CDKN2A CDKN2B CDKN2C CDKN2D CDKN3 CEACAM5 CEACAM6 CENPF CEP55 CETN2 CFD CHAD CHEK2 CHI3L1 CHIT1 CHRNA5 CKB CKMT1A CKS1B CLDN1 CLDN3 CLDN4 CLDN7 CLEC14A CLEC5A NUF2

Column: oyad337_suppl_supplementary_figures_and_tables.docx-1-GENES_AND_SIGNATURES_2
Genes (80): CMKLR1 CNTFR COL11A1 COL27A1 COL2A1 COL4A6 COL6A3 COL7A1 COL9A3 COLEC12 COMP CPA3 CREBBP CRYAB CSF3R CTSW CXADR CXCL10 CXCL12 CXCL13 CXCL5 CXCL8 CXCL9 CXCR6 CXXC5 CYBB CYP4F3 DCN DDB2 DDR2 DDX39A DEPDC1 DHRS2 DIPK2B DKK1 DKK2 DLGAP5 DLL1 DLL3 DLL4 DNAJC12 DPT DSC2 DTX1 DTX3 DTX4 DUSP4 DUSP6 E2F1 E2F5 ECM2 EDN1 EDNRB EFNA3 EFNA5 EGF EGFR EGLN2 EGLN3 EIF2AK3 EIF3B EIF4E2 EIF4EBP1 ELF3 ELK3 ELOVL2 EMCN ENO1 ENPP2 EP300 EPAS1 ERBB2 ERBB4 ERCC1 EREG ESPL1 ESR1 ETV4 ETV7 EXO1

Column: oyad337_suppl_supplementary_figures_and_tables.docx-1-GENES_AND_SIGNATURES_3
Genes (80): ATOSA EYA1 EYA2 EYA4 F3 FAM124B FANCF FAP FBN1 FGF1 FGF10 FGF12 FGF13 FGF18 FGF2 FGF7 FGF9 FGFR2 FGFR3 FGFR4 FGL2 FHL1 FLI1 FLNC FLRT3 FLT3 FNBP1 FOS FOSL1 FOXA1 FOXC1 FOXC2 FOXM1 FOXP3 FREM2 FST FSTL1 FSTL3 FUT3 FXYD3 FZD10 FZD7 FZD8 FZD9 G6PD GABRP GADD45A GADD45B GADD45G GAS1 GASK1B GATA3 GATA4 GDF15 GDF5 GGH GHR GJB2 GLI3 GNG4 GNLY GPC4 GPR160 GPX3 GRB2 GRB7 GREM1 GRIA3 GRIN1 GRIN2A GSK3B GTF2H2 GUSB GZMA GZMB GZMH GZMM HAPLN1 HAS1 SACK1D

Column: oyad337_suppl_supplementary_figures_and_tables.docx-1-GENES_AND_SIGNATURES_4
Genes (80): H1-2 H2BC26 H2BC9 H3C10 HBB HDAC1 HDAC10 HDAC11 HDAC2 HDAC5 HDAC6 HDC HEG1 HELLS HEMK1 HES1 HGF HIF1A HK2 HLA-A HLA-B HLA-C HLA-DMA HLA-DMB HLA-DOB HLA-DPA1 HLA-DPB1 HLA-DQA1 HLA-DQB1 HLA-DRA HLA-DRB1 HLA-E HMGA1 HNF1A HOXA5 HOXA7 HOXA9 HOXB13 HOXB3 HSPA2 IBSP ICAM1 ID1 ID2 ID4 IDO1 IFT140 IGF1 IGF1R IKZF3 IL10RA IL11RA IL12RB2 IL13RA1 IL1B IL1R2 IL1RN IL20RA IL20RB IL22RA2 IL24 IL2RA IL2RB IL3RA IL4R IL6 IL6R IL7R INHBA INHBB IRF6 IRX1 ISG15 ISM1 ITGA6 ITGAV ITGB1 ITGB3 ITGB6 ITPR1

Column: oyad337_suppl_supplementary_figures_and_tables.docx-1-GENES_AND_SIGNATURES_5
Genes (79): JAG1 JAG2 JAK1 JAK2 JAK3 JAM2 JCAD JUN KAT2B KCNB1 KDR KIAA0040 KIF11 KIF14 KIF23 KIF2C KIFC1 KIT KLRK1 KRT14 KRT17 KRT5 KRT6B KRT7 LAD1 LAG3 LAMA3 LAMB3 LAMC2 LEF1 LEFTY2 LEMD1 LEP LEPR LFNG LIF LIFR LPL LRP2 LRRC32 LTB LTBP1 MAD2L1 MAF MAML2 MAP2K4 MAP3K12 MAPK1 MAPK10 MAPK3 MAPK8IP2 MAPT MARCO MCM2 MCM3 MDM2 MED1 MELK MEOX2 MET MFNG MIA MIS18A MKI67 MLH1 MLLT3 MLPH MME MMP11 MMP14 MMP3 MMP7 MMP9 MMRN2 MRE11 MS4A2 MSR1 MT1G NDC80

Column: oyad337_suppl_supplementary_figures_and_tables.docx-1-GENES_AND_SIGNATURES_6
Genes (80): MTOR MUC1 MUS81 MYBL2 MYC MYCN MYCT1 NASP NAT1 NCAM1 NCAPH2 NDP NEIL1 NEIL2 NEIL3 NEO1 NETO2 NFATC1 NFKBIZ NGFR NKG7 NOD2 NOTCH1 NOTCH2 NOTCH3 NPEPPS NPR1 NR4A1 NR4A3 NRCAM NRDE2 NRXN1 NRXN3 NSD1 NSD3 NTRK2 NUDT1 NUMBL NUPR1 OAS3 OAZ1 OCLN OGN OLFML2B ORC6 PALB2 PALMD PARP1 PARP2 PARP4 PAX5 PAX8 PBX3 PCK1 PCNA PDCD1 PDCD1LG2 PDE9A PDGFB PDGFRA PDGFRB PDK4 PECAM1 PFDN2 PGK1 PGR PHGDH PIK3CA PIK3CD PIK3CG PIK3R1 PIK3R2 PIK3R3 PIK3R5 PIM1 PIP PKMYT1 PLA1A PLA2G2A PLA2G3

Column: oyad337_suppl_supplementary_figures_and_tables.docx-1-GENES_AND_SIGNATURES_7
Genes (80): PLA2G4A PLA2G4F PLAAT4 PLAT PLCB1 PLCB4 PLCE1 PLD1 PMS2 POLD1 POLQ POLR2A POPDC3 PPARG PPARGC1A PPP2CB PPP2R1A PPP2R2C PRC1 PREP PRF1 PRKAA2 PRKACA PRKACB PRKCA PRKCB PRKDC PRKX PRLR PROM1 PSAT1 PSMB10 PSMB7 PSMB9 PTCH1 PTEN PTGDS PTGER3 PTGS2 PTTG1 PUM1 PYCARD RAC2 RAC3 RAD51 RAD51C RAD52 RAD54L RASAL1 RASGRF1 RASGRF2 RASGRP1 RB1 RBL1 RBL2 RBX1 RELN RFC4 RNASE2 RNF103 ROBO4 ROCK1 ROCK2 RORA RORB RPS6KA5 RPS6KB1 RPS6KB2 RRM2 RUNX3 S100A14 S100A7 S1PR1 SCARA5 SCUBE2 SDHA SELE SERBP1 SERPINB5 SERPINH1

Column: oyad337_suppl_supplementary_figures_and_tables.docx-1-GENES_AND_SIGNATURES_8
Genes (80): SFN SFRP1 SFRP2 SFRP4 SHC2 SHC4 SHE SHMT2 SIDT1 SIGIRR SIX1 SKA3 SKP1 SKP2 SLC2A1 SLC39A6 SLC44A4 SLPI SMAD1 SMAD3 SMAD4 SMAD5 SMC1B SMO SMURF2 SNAI1 SNAI2 SOCS1 SOCS2 SOCS3 SOX10 SOX17 SOX2 SOX9 SP1 SPC25 SPDEF SPN SPP1 SPRY1 SPRY2 SPRY4 SRPX ST6GALNAC2 STAT1 STC1 STK11IP SUV39H2 SYTL4 TAP1 TAP2 TAPBP TBC1D10B TBC1D9 TBP TBX1 TCEAL1 TCF4 TCF7L1 TEK TFDP1 TFF1 TFF3 TFRC TGFB1 TGFB2 TGFB3 TGFBR2 THBS1 THBS2 THBS4 THY1 TIE1 TIGIT TIMP4 TLE3 TLR4 TLX1 TMEM45B TMPRSS2

Column: oyad337_suppl_supplementary_figures_and_tables.docx-1-GENES_AND_SIGNATURES_9
Genes (51): TMPRSS4 TNF TNFAIP6 TNFSF10 TNKS TNKS2 TNN TOP2A TP53 TPSAB1 TRIP13 TSPAN1 TSPAN7 TTK TTYH1 TUBA4A TWIST1 TWIST2 TYK2 TYMP TYMS UBB UBE2C UBE2T VCAN VEGFA VEGFD VIM VIT WDR77 WEE1 WIF1 WNT10A WNT11 WNT2 WNT4 WNT5A WNT5B WNT6 WNT7B WRN WT1 XRCC2 XRCC3 ZBTB16 ZEB1 ZEB2 ZFPM2 ZFYVE9 ZIC2 ZNF205
